Paper: PMC7770357
Gene lists read by software from the paper's tables and supplementary files (Rummagene). Names were converted to human gene symbols, whatever the organism studied; row order is not kept.

Column: main.nxml--Gene
Caption: manufacturer's instructions. Semiquantitative reverse transcription (RT)-polymerase chain reaction (PCR) was performed for each gene (**Table 1**)  Details of primers used for RT-PCR analysisNGFR (p75NTR)ReverseNestinMusashi-1c-kitTWIST1SNAI2 (Slug)SNAI1WNT1FOXD3TFAP2A (AP2α)SOX1SOX9SOX10CD31CD34AC133CDH2(Ncad)ENO2 (NSE)SNCAACTB (βactin)
Genes (11): CD34 FOXD3 PECAM1 PROM1 SNAI1 SNCA SOX1 SOX10 SOX9 TWIST1 WNT1
